Paper: PMC8976991
Gene lists read by software from the paper's tables and supplementary files (Rummagene). Names were converted to human gene symbols, whatever the organism studied; row order is not kept.

Column: 12935_2022_2562_MOESM6_ESM.docx-0-Name
Caption: (S0033S), Mitochondrial membrane potential assay kit with JC-1 (C2003S), Cell Counting Kit-8 (C0039), N-acetyl-l-cysteine (ST154**6**)  Additional file 6: Table S1. Detail information of antibodies used in this study
Genes (25): SLC1A5, GCK, PKM, YME1L1, MT-ND3, PFKM, LDHA, SLC2A1, GPI, MFN1, YTHDF1, GLUD1, NDUFA5, NDUFS6, PGK1, MYC, ENO1, ALDOA, GAPDH, OMA1, HK2, OPA1, GPX4, MT-ND1, PFKL
